Source: Rummagene, which extracts columns of genes from supplementary tables. Genes are given as human symbols even where the study used another organism, and not in the table's order.

Genes (7): ATP5PF, F2, F3, F5, F7, F8, F9
Column: finsc-05-1675406.nxml-Table_5-Segment

Paper: PMC12582926
